Paper: PMC5956555
Gene lists read by software from the paper's tables and supplementary files (Rummagene). Names were converted to human gene symbols, whatever the organism studied; row order is not kept.

Column: 12875_2018_763_MOESM2_ESM.docx-1-Not_sure_1
Caption: The final version of the adult PCAT-Mw questionnaire is attached as Additional file **2**  Primary care assessment tool Malawi adult version (PCAT-Mw). This is the final validated PCAT-Mw with 29 items in English and the local language Chichewa and socio-demographic data and health care questions. (DOCX 188 kb)
Genes (6): C5, C6, C3, C7, C2, C4A
